Paper: PMC4083265
Gene lists read by software from the paper's tables and supplementary files (Rummagene). Names were converted to human gene symbols, whatever the organism studied; row order is not kept.

Column: srep05587-s1.doc-0-Target_gene
Caption: Supplementary InformationSupplementary data all-in-one
Genes (5): ADIPOQ BCL2 CAT GAPDH PNPLA2
